Paper: PMC11261200
Gene lists read by software from the paper's tables and supplementary files (Rummagene). Names were converted to human gene symbols, whatever the organism studied; row order is not kept.

Column: crt-2023-1308.nxml-Table_1-Patient_No
Genes (13): ARID1B, POLE, JAK2, PDCD1LG2, TET2, CD274, SMARCA2, FGFR1, SMARCA4, DNMT3A, NRAS, CTNNB1, TP53
